Paper: PMC7983623
Gene lists read by software from the paper's tables and supplementary files (Rummagene). Names were converted to human gene symbols, whatever the organism studied; row order is not kept.

Column: cro-0014-0232.nxml--Genetic_finding
Caption: between echinoderm microtubule associated protein-like 4 (EML4) and ALK, with breakpoints at EML4 intron 2**1**  Next-generation sequencing of different tissue types in this patientALKKRASTP53NF1GATA6KDM6ANOTCH2Tumor mutational burdenMicrosatellite status
Genes (7): NF1, GATA6, ALK, KRAS, KDM6A, NOTCH2, TP53
